Paper: PMC2435558
Gene lists read by software from the paper's tables and supplementary files (Rummagene). Names were converted to human gene symbols, whatever the organism studied; row order is not kept.

Column: 1471-2164-9-281.nxml--Gene
Caption: bp/s + 2 s, measurement of fluorescence at +79–91°C for 1 s (see Table **3**)  Primers used for the qPCR analysesPNPLA2PNPLA3PNPLA4PNPLA6PNPLA7PNPLA8PNPLA9CGI-58β-actinALASPBGD
Genes (9): PNPLA3, PNPLA4, PNPLA7, ALAS1, HMBS, PNPLA6, PNPLA8, PNPLA2, PLA2G6
